Source: Rummagene, which extracts columns of genes from supplementary tables. Genes are given as human symbols even where the study used another organism, and not in the table's order.

Genes (29): AKT1 IDH2 ERBB2 MAP2K1 RET BRAF MTOR PDGFRA SETD2 NTRK3 AR NRAS SMAD4 CTNNB1 HRAS ESR1 FGFR1 EGFR MAP2K2 NTRK1 IDH1 MET PIK3CA ROS1 KRAS ALK DDR2 KIT TP53
Column: Table_1.docx-0-LiquidPlex_NCCS_GIST_18265_v1_0
Caption: Click here for additional data file

Paper: PMC8904145
